Paper: PMC10801642
Gene lists read by software from the paper's tables and supplementary files (Rummagene). Names were converted to human gene symbols, whatever the organism studied; row order is not kept.

Column: Table_1.docx-0-Supplemental_Table_1_Mean_SEM_serum_and_bronchoalveolar_lavage_BAL_cytokines_levels_log_pg_µl_with_challenge_of_MHV-1_or_its_diluent_Control_at_Day_2_5_and_10; Table_1.docx-1-Supplemental_Table_1_Mean_SEM_serum_and_bronchoalveolar_lavage_BAL_cytokines_levels_log_pg_µl_with_challenge_of_MHV-1_or_its_diluent_Control_at_Day_2_5_and_10
Genes (11): IL10 IL2 TNF CCL5 IL1B IL13 CCL2 IL9 IL5 IL6 CALCA
